Paper: PMC9147738
Gene lists read by software from the paper's tables and supplementary files (Rummagene). Names were converted to human gene symbols, whatever the organism studied; row order is not kept.

Column: viruses-14-00980.nxml--Cytokine
Caption: selected candidate genes that have been reported as playing a role in anti-viral activities (**Table 1**)  Primers used for cytokine profilingIL6IL36γIL-17AIL-23p19GATA-3TNFaARRb2LGR5GAPDH
Genes (5): GAPDH, IL17A, IL23A, IL6, LGR5
